Source: Rummagene, which extracts columns of genes from supplementary tables. Genes are given as human symbols even where the study used another organism, and not in the table's order.

Genes (2498): AACS, AAGAB, AAK1, ABCA4, ABCA5, ABCA9, ABCB9, ABCC12, ABCF2, ABCG4, ABCG5, ABHD12B, ABHD16B, ABHD17A, ABHD8, ABLIM2, ABR, ABRACL, ABTB1, ACKR1, ACO2, ACOT4, ACOT7, ACOT8, ACP3, ACTA1, ACTL8, ACTL9, ACTN1, ACTN2, ACTN3, ACTR10, ACTR1A, ACTR1B, ACTR3B, ACTRT3, ACVR1B, ACYP1, ADAM11, ADAM12, ADAM19, ADAM23, ADAM30, ADAMTS2, ADAMTS3, ADAMTS7, ADAMTS8, ADAMTSL3, ADAP1, ADARB1, ADCK2, ADCY1, ADCY2, ADCYAP1, ADGRB2, ADGRF3, ADGRL1, ADORA2B, ADPRHL1, ADRA1B, ADRA2A, ADRA2C, ADRB1, AFF3, AGAP2, AGAP3, AGBL5, AGMAT, AGPAT3, AGTPBP1, AGXT, AHI1, AHNAK2, AIFM3, AIPL1, AK1, AK7, AKAP12, AKAP5, ALAS1, ALDH1A3, ALDH3B1, ALDOB, ALKBH6, ALOX12, ALOXE3, ALPK2, ALPP, ALS2, ALS2CL, ALX4, AMBN, AMBRA1, AMIGO1, AMIGO2, AMN1, AMPD2, AMPH, ANK3, ANKDD1A, ANKEF1, ANKH, ANKRD11, ANKRD2, ANKRD24, ANKRD29, ANKRD34A, ANKRD39, ANKRD9, ANO3, ANO9, ANXA11, ANXA6, AP1M2, AP1S1, AP1S3, AP2A1, AP2A2, AP2M1, AP2S1, AP3M2, AP3S1, APBA1, APBB1, APEH, APOO, APP, AQP2, AQP3, AQP9, ARF3, ARG2, ARHGAP20, ARHGAP32, ARHGAP33, ARHGAP35, ARHGAP44, ARHGAP9, ARHGDIG, ARHGEF12, ARHGEF4, ARHGEF7, ARHGEF9, ARIH1, ARL1, ARL15, ARL4C, ARL6, ARL6IP4, ARL8B, ARMC10, ARMC8, ARMC9, ARPC5L, ARPP19, ARPP21, ARRB1, ARTN, ARX, ASB1, ASB2, ASB6, ASGR2, ASIC2, ASNS, ASPDH, ASPHD2, ASPNAT, ASS1, ATF7IP2, ATG16L1, ATG2B, ATG7, ATG9B, ATL1, ATMIN, ATOH1, ATOH7, ATP13A2, ATP1A1, ATP1A3, ATP1A4, ATP1B1, ATP2A2, ATP2A3, ATP2B1, ATP2B2, ATP2B3, ATP4B, ATP5F1A, ATP5IF1, ATP5MC3, ATP5MJ, ATP5MK, ATP5PB, ATP6V0A1, ATP6V0B, ATP6V0C, ATP6V1A, ATP6V1B2, ATP6V1C2, ATP6V1D, ATP6V1E1, ATP6V1G2, ATP6V1H, ATP8A2, ATRNL1, ATXN7L3, AUNIP, AURKAIP1, AVL9, AVPI1, B3GALNT1, B3GAT1, B3GNT4, B3GNT6, B3GNT7, B4GALNT1, B4GALNT3, B4GALT6, BAIAP2, BAIAP3, BANK1, BASP1, BATF3, BBLN, BBS7, BCAM, BCAS4, BCAT1, BCL11A, BCL2L1, BCL2L14, BCL2L2, BDH1, BDKRB2, BDNF, BEGAIN, BEX2, BEX3, BEX5, BFSP1, BHLHE22, BHMT, BICDL2, BIN3, BLTP1, BMAL2, BMERB1, BNIP3, BPIFB1, BRD4, BRI3BP, BRSK1, BRSK2, BRWD1, BSCL2, BSN, BSPRY, BTBD6, BTBD8, BTBD9, BTRC, C10orf95, C11orf42, C11orf87, C15orf61, C15orf62, C16orf78, C16orf89, C19orf12, C19orf33, C1QTNF2, C1QTNF4, C1orf115, C1orf159, C1orf216, C20orf141, C22orf15, C2CD2L, C2orf15, C2orf80, C6orf136, C8orf34, C9orf40, CA11, CA5B, CA6, CA7, CABLES1, CABP1, CABP5, CABYR, CACNA1A, CACNA1B, CACNA1C, CACNA1F, CACNA1G, CACNA1I, CACNA2D3, CACNB1, CACNB2, CACNB3, CACNG3, CACNG5, CACNG6, CACNG8, CACTIN, CACUL1, CADM3, CALB2, CALCR, CALHM1, CALM1, CALM2, CALM3, CALML3, CALML5, CALY, CAMK1, CAMK1D, CAMK1G, CAMK2B, CAMK2N1, CAMK4, CAMKK1, CAMKK2, CAMKV, CAMTA1, CAMTA2, CAP2, CAPN12, CAPNS1, CARD19, CARHSP1, CARTPT, CASKIN1, CASP14, CATSPERG, CBARP, CBFA2T3, CBLL2, CBLN2, CBLN4, CBX6, CBX7, CCBE1, CCDC106, CCDC13, CCDC177, CCDC181, CCDC184, CCDC24, CCDC25, CCDC28A, CCDC3, CCDC34, CCDC38, CCDC85A, CCDC85B, CCDC87, CCK, CCKBR, CCL28, CCM2, CCNA1, CCNDBP1, CCNE1, CCNO, CCNP, CCNYL1, CCSAP, CD1A, CD200, CD244, CD6, CD79A, CD99L2, CDC40, CDC42, CDC42SE2, CDC50B, CDH12, CDH18, CDH22, CDH23, CDH4, CDH8, CDH9, CDHR5, CDK14, CDK16, CDK20, CDK5, CDK5R1, CDK5R2, CDKL1, CDKL2, CDKL5, CDKN2D, CDS1, CDSN, CEACAM1, CEACAM7, CELF4, CELF5, CELF6, CEND1, CEP15, CEP170B, CEP19, CEP85, CERS6, CERT1, CES1, CFAP184, CFAP251, CFAP263, CFAP299, CFAP74, CFAP92, CFTR, CHAC1, CHAD, CHAF1B, CHCHD10, CHCHD7, CHD5, CHGA, CHIA, CHMP4B, CHN1, CHRD, CHRM1, CHRM2, CHRM3, CHRM4, CHRNA2, CHRNA6, CHRNB2, CHRND, CHST1, CHST2, CHSY3, CIDEA, CIDEB, CIDEC, CIITA, CILP2, CIMAP2, CIMIP2C, CIROZ, CISD1, CISD3, CISH, CITED4, CLCN6, CLDN10, CLDN11, CLDN2, CLDN3, CLDN6, CLEC2L, CLEC4D, CLIC3, CLIC5, CLIP3, CLMP, CLRN1, CLSTN1, CLSTN3, CLTB, CLUL1, CMIP, CMSS1, CMTM4, CNFN, CNGB1, CNIH3, CNN1, CNNM2, CNR1, CNR2, CNTN5, CNTNAP1, CNTNAP2, COA7, COL10A1, COL14A1, COL26A1, COL5A1, COL5A2, COPRS, COPS3, COPS7A, COPS9, COQ10B, CORO1A, CORO2A, CORT, COX18, COX4I1, COX5A, COX5B, COX6A1, COX6B1, COX6B2, COX6C, COX7A1, COX7A2L, COXFA4, CPA6, CPEB1, CPEB3, CPLANE2, CPLX1, CPLX2, CPNE4, CPNE6, CPNE7, CPNE8, CPNE9, CPTP, CRABP1, CRACDL, CREB3L3, CREG2, CRELD1, CRH, CRHR1, CRHR2, CRIM1, CRLF2, CRTC1, CRYAA, CRYGD, CRYGN, CRYM, CSHL1, CSNK1G2, CSRNP3, CTBP1, CTNNA2, CTNNBIP1, CTRB2, CTSC, CTSW, CTU2, CTXN1, CTXN3, CUL7, CX3CL1, CXCL14, CXCR3, CXCR5, CYB561, CYB5R5, CYCS, CYFIP2, CYGB, CYP19A1, CYP1A2, CYP26A1, CYP26B1, CYP2F1, CYP2S1, CYP46A1, CYP4A11, CYP4X1, CYP4Z1, CYRIA, CYSTM1, DACT3, DAW1, DBF4B, DBNDD1, DBP, DBT, DCLK1, DCLK3, DCP2, DCTD, DCTN1, DDA1, DDHD2, DDN, DDRGK1, DDX24, DEAF1, DEDD2, DEF8, DENND1A, DENND1C, DENND6B, DERL3, DGKE, DGKQ, DGKZ, DHRS11, DIPK2B, DIRAS1, DIRAS2, DKK3, DLAT, DLG2, DLG3, DLG4, DLGAP2, DLGAP4, DLX1, DLX2, DMAC2, DMD, DMKN, DMTN, DMWD, DNAH3, DNAH6, DNAJA4, DNAJC11, DNAJC16, DNAJC27, DNAJC30, DNAJC5, DNAJC5G, DNAJC8, DNAL1, DNAL4, DNASE1L1, DNHD1, DNM1, DNMT3A, DOC2A, DOC2B, DOCK4, DOCK8, DOK6, DPCD, DPP4, DPT, DPYS, DPYSL2, DRC1, DRC5, DRD1, DRD5, DRICH1, DRP2, DSC1, DSC2, DSC3, DTNB, DTNBP1, DUSP2, DUSP23, DUSP3, DUSP8, DVL1, DYNC1I1, DYNLL1, DYNLRB1, DYNLT3, DYRK1A, E2F2, EBNA1BP2, ECHDC3, ECHS1, EDDM3A, EEF1A2, EEIG2, EFHD2, EFNA2, EFNA3, EFNA5, EFR3A, EFR3B, EGFL7, EGLN2, EGR4, EHBP1, EHBP1L1, EHD3, EID2, EID2B, EID3, EIF1AD, EIF1B, EIF2B3, EIF3K, EIF4A2, EIF4E3, EIF4G3, ELANE, ELAPOR1, ELAVL2, ELAVL3, ELAVL4, ELF4, ELK1, ELL3, ELMOD1, EMC1, EML2, EMX1, ENC1, ENO2, ENOX2, ENSA, ENTPD6, ENTREP2, ENTREP3, EOLA2, EPB41L1, EPB41L4B, EPCAM, EPG5, EPHA10, EPHA4, EPHA5, EPHA8, EPHB6, EPHX4, EPN3, ERC2, ERICH3, ERICH5, ERRFI1, ESYT3, ETS2, EXOC3L2, EXTL1, F12, F2, F8, FABP3, FABP5, FABP6, FAF1, FAIM2, FAM110C, FAM131A, FAM131B, FAM135B, FAM13B, FAM162B, FAM163A, FAM171B, FAM174A, FAM174B, FAM178B, FAM181A, FAM194C, FAM204A, FAM20B, FAM219A, FAM228A, FAM241B, FAM43B, FAM47C, FAM50B, FAM53B, FAM76A, FAM81A, FANCD2OS, FARSB, FAXC, FBLN1, FBLN7, FBXL14, FBXL15, FBXL16, FBXL18, FBXL19, FBXL2, FBXO16, FBXO2, FBXO27, FBXO34, FBXO40, FBXO41, FBXO44, FBXO9, FBXW10B, FBXW2, FBXW7, FCRL3, FDX2, FECH, FEV, FEZF2, FFAR3, FGA, FGF13, FGF22, FGF5, FGF9, FGFBP1, FGFRL1, FHL2, FILIP1, FKBP1A, FKBP1B, FKBP4, FKBP8, FKRP, FLCN, FLOT1, FLRT2, FLT3, FMNL1, FN3K, FNDC5, FNDC9, FOCAD, FOSL2, FOXA2, FOXB1, FOXI1, FOXJ3, FOXL1, FOXP1, FOXP3, FRAS1, FRMPD4, FRRS1L, FRS3, FSD1L, FSTL4, FUNDC1, FUT1, FUT6, FXYD1, FXYD7, FZD8, FZD9, FZR1, G3BP2, G6PD, GABARAPL1, GABBR2, GABRA1, GABRA2, GABRA4, GABRB2, GABRD, GABRG2, GAD2, GAL, GALE, GALNT11, GALNT17, GALNT5, GALNT9, GALNTL5, GAMT, GAP43, GAPDH, GARIN1B, GARIN5A, GARIN5B, GAS2L2, GAS7, GAST, GATA4, GATB, GBA2, GCHFR, GCK, GCLM, GDA, GDAP1, GDPD5, GEMIN7, GFOD1, GFOD2, GFRA2, GFRA3, GGA2, GGN, GGT7, GH1, GH2, GHITM, GHRHR, GIPC3, GIPR, GIT1, GJA3, GJB3, GJB6, GJD3, GLOD5, GLRA1, GLRA2, GLRX2, GLS, GLS2, GLT1D1, GLT8D2, GLTPD2, GMEB1, GNA15, GNAL, GNAO1, GNAQ, GNAZ, GNB1L, GNB5, GNG13, GNG3, GNG7, GNL1, GNPTAB, GNRH2, GNRHR, GOLT1A, GOT1, GOT2, GPAT2, GPI, GPN2, GPR12, GPR137, GPR143, GPR21, GPR26, GPR37, GPR6, GPR68, GPR88, GPRASP1, GPRASP2, GPRC5A, GPRC5D, GPRIN1, GPSM1, GPX2, GRAP2, GRB10, GREM2, GRIN1, GRIN2A, GRIN2C, GRK3, GRK6, GRM1, GRM4, GRM5, GRM7, GSG1, GSK3A, GSKIP, GSTO1, GSTO2, GUCA1A, GUK1, GYPA, H1-7, H2BC14, HACD2, HAGH, HAGHL, HAND1, HAPLN4, HARS1, HAS1, HBZ, HCN1, HCN2, HCN4, HDHD3, HECTD4, HECW1, HENMT1, HERC2, HGF, HGSNAT, HID1, HIGD1A, HINT1, HIVEP2, HIVEP3, HK1, HLF, HMGCLL1, HMOX2, HNF4A, HOMER1, HOMER2, HOOK1, HOPX, HOXB1, HOXB13, HOXB8, HPCA, HPCAL1, HPRT1, HPS1, HRH1, HS2ST1, HS3ST4, HS3ST5, HS6ST1, HS6ST3, HSD11B1L, HSD3B1, HSP90AA1, HSPA12A, HSPB3, HSPBP1, HTR1A, HTR1E, HTR2A, HTR3A, HTR3B, HTR4, HTR5A, HTR6, HTR7, HTT, HUWE1, HYAL1, HYAL3, HYCC2, HYKK, IAH1, ICAM5, ICMT, ICOSLG, IDS, IFNA6, IFT122, IFT25, IGF1, IGFBP6, IGSF22, IGSF8, IL18BP, IL19, IL1RN, IL36R, ILRUN, IMMT, IMPG1, INA, INCENP, INPP4A, INPP5F, INPP5J, INSL3, INTS11, IPO5, IQGAP3, IQSEC1, IQSEC2, IQSEC3, IRAG2, IRAK2, IRF2BP1, ISCA1, ISLR, ISLR2, ISYNA1, ITGA11, ITGA9, ITGB1BP1, ITPKA, ITPR1, IZUMO4, JAG2, JAK3, JAKMIP1, JCAD, JPH1, JPH3, KALRN, KATNAL1, KATNB1, KCMF1, KCNA1, KCNA2, KCNAB1, KCNAB2, KCNB2, KCNC1, KCNC2, KCNC3, KCND3, KCNF1, KCNG1, KCNG3, KCNH1, KCNH3, KCNH4, KCNH5, KCNIP4, KCNJ12, KCNJ4, KCNJ6, KCNJ9, KCNK1, KCNK12, KCNK13, KCNK15, KCNK17, KCNK9, KCNMA1, KCNN1, KCNN4, KCNQ2, KCNQ3, KCNQ5, KCNS1, KCNS2, KCNS3, KCNT1, KCNV1, KCTD1, KCTD13, KCTD16, KCTD17, KCTD2, KHK, KIAA0319, KIAA0513, KIAA1217, KIAA1549L, KIF12, KIF17, KIF1A, KIF21A, KIF3A, KIF3C, KIF5A, KIF5C, KIF9, KIFAP3, KIFC2, KIRREL3, KISS1R, KLC1, KLF16, KLF5, KLF8, KLHDC7B, KLHDC9, KLHL14, KLHL18, KLHL26, KLHL29, KLHL35, KLK14, KLK15, KLK2, KLK5, KLK7, KLK8, KMO, KNDC1, KNG1, KRAS, KRT14, KRT17, KRT222, KRT23, KRT31, KRT34, KRT5, KRT81, KRT83, KRT9, KY, L3MBTL2, LACC1, LAGE3, LAMP5, LARGE1, LARGE2, LARP1B, LCMT1, LCN1, LDB2, LDHA, LDLRAD4, LDOC1, LENG9, LEPR, LETM1, LGALS8, LGI2, LGI3, LGI4, LHPP, LHX6, LIMK1, LIN37, LIN7B, LINGO2, LIPC, LLGL1, LMO4, LMO7, LMTK1, LMTK2, LMTK3, LMX1A, LMX1B, LNX1, LOC730098, LOXL4, LPAR3, LPCAT4, LPGAT1, LPIN2, LRATD1, LRFN1, LRFN2, LRP3, LRRC2, LRRC28, LRRC56, LRRC61, LRRC73, LRRC75A, LRRK1, LRRN4, LRTM2, LSM10, LSM11, LSM4, LUZP1, LY6D, LY6E, LY6H, LYNX1, LYPD5, LYPD6B, LYSMD2, LYSMD4, LZTFL1, LZTS1, MACROD2, MADD, MAEL, MAFG, MAFK, MAGEA10, MAGEE1, MAGI3, MAGIX, MAL2, MALL, MAN1A2, MAN1C1, MAOB, MAP1A, MAP1B, MAP1LC3A, MAP1S, MAP2K2, MAP2K4, MAP3K10, MAP3K9, MAP4K2, MAP6, MAP7D1, MAP7D2, MAPK1, MAPK10, MAPK11, MAPK13, MAPK15, MAPK3, MAPK8IP2, MAPRE3, MAPT, MARK2, MARK4, MARVELD1, MAST3, MAST4, MATK, MBLAC1, MBOAT7, MCFD2, MCHR1, MCHR2, MCTP1, MCTP2, MCUB, MDH1, ME1, ME3, MEAF6, MECR, MED25, MED8, MEDAG, MEF2A, MEF2C, MEF2D, MEGF8, MEIS3, MET, METTL21C, MFN2, MFSD12, MGAT3, MGAT5B, MGLL, MGMT, MGST3, MIB1, MIB2, MICAL2, MICOS10, MICU3, MIGA1, MIOX, MKKS, MKRN1, MLIP, MLLT11, MLPH, MLX, MMD, MMP17, MMP28, MORF4L1, MORN1, MORN3, MOSMO, MOXD1, MPC2, MPHOSPH8, MPL, MPND, MPO, MPP1, MPP7, MPPED1, MRAP, MRAP2, MRAS, MROH1, MROH6, MRPL41, MRPL55, MRPS15, MRTFB, MS4A12, MSC, MSRA, MT1E, MT1M, MTCH1, MTDH, MTHFR, MTMR9, MTURN, MTX2, MUC12, MUC4, MUC6, MUSK, MXRA7, MYADM, MYBPC2, MYH11, MYL1, MYL4, MYLK, MYO15A, MYO19, MYO1G, MYO1H, MYO5A, MYO5B, MYOZ3, MYPN, MYPOP, MYRIP, MYT1L, MZT1, NAALAD2, NAGPA, NANOS3, NAP1L2, NAP1L5, NAPA, NAPB, NAPG, NBL1, NCALD, NCDN, NCEH1, NCKIPSD, NCOA7, NCS1, NDEL1, NDFIP2, NDRG3, NDST1, NDST2, NDST3, NDUFA3, NDUFA5, NDUFAF4, NDUFB8, NDUFB9, NDUFC2, NDUFV1, NECAB2, NECAB3, NECAP1, NECTIN1, NEDD4L, NEFH, NEFL, NEFM, NEGR1, NELL1, NELL2, NETO1, NEU3, NEURL1, NEUROD2, NEUROD4, NEUROD6, NEUROG1, NFASC, NFATC4, NFE2L1, NGB, NGEF, NHSL3, NICN1, NIPAL2, NIPSNAP1, NIPSNAP3A, NISCH, NKAIN2, NLRP2, NME5, NMRAL1, NMT1, NNAT, NNT, NOCT, NOL4L, NOS1, NOS1AP, NOS2, NOX1, NPAS1, NPAS2, NPB, NPBWR1, NPC1L1, NPFFR2, NPM2, NPR3, NPTN, NPTX1, NPTXR, NPY, NPY1R, NPY2R, NPY5R, NQO2, NR1I3, NR2E1, NR2F2, NR2F6, NR6A1, NRAP, NRDC, NRG1, NRG3, NRGN, NRIP2, NRIP3, NRL, NRN1, NRXN3, NSF, NSG1, NSMF, NSUN4, NTN5, NTRK2, NTSR1, NUAK1, NUDCD3, NUDT14, NUDT16, NUDT18, NUDT3, NUMBL, NUP210L, NWD2, NYAP1, NYX, OAF, OAZ1, OAZ2, OBI1, OBSCN, OCA2, OCIAD1, OCIAD2, OCRL, ODAD1, OGDH, OGDHL, OGG1, OLA1, OLFM1, OLFM3, OPA3, OPCML, OPRD1, OPRL1, OPRM1, OPTN, OR13C4, OR2B6, OR4D2, OSBPL10, OSBPL1A, OSCP1, OSTF1, OTOF, OTOP2, OTUB1, OTUD5, OTX1, OVOL2, OXCT1, OXCT2, OXGR1, OXR1, P2RX5, P4HA2, P4HTM, PABPC1L2B, PACS1, PACSIN1, PAFAH1B1, PAFAH1B2, PAGE4, PAIP1, PAIP2B, PAK1, PAK4, PAK6, PALM, PALM2AKAP2, PAMR1, PANX2, PAQR9, PARVB, PAX7, PAX8, PCDH19, PCDH7, PCDH9, PCDHAC2, PCDHGC5, PCLO, PCMT1, PCNX2, PCP4, PCP4L1, PCSK1, PDE1B, PDE2A, PDE4A, PDE4C, PDE4DIP, PDE6H, PDGFA, PDK2, PDK3, PDP1, PDS5B, PDX1, PDXK, PDXP, PDZD4, PDZD7, PEBP1, PELI3, PEX14, PFDN6, PFKP, PGAM1, PGAP4, PGC, PGK1, PGM2L1, PGP, PHACTR1, PHACTR2, PHIP, PHLDA2, PHOSPHO1, PHYHIP, PI4K2A, PI4KA, PIANP, PIAS2, PICK1, PIGR, PIH1D1, PIK3CD, PIM3, PIN1, PINK1, PIP4K2B, PIP5K1B, PIP5K1C, PITHD1, PITPNA, PITPNM1, PITPNM2, PITPNM3, PKLR, PKP1, PKP2, PKP3, PLAAT2, PLAAT5, PLAGL1, PLCB1, PLCH2, PLCXD3, PLD3, PLEKHA1, PLEKHB2, PLEKHG5, PLEKHG6, PLEKHM2, PLEKHM3, PLG, PLIN4, PLIN5, PLK2, PLPP7, PLPPR4, PLXNA1, PLXNA2, PLXNA4, PLXND1, PNCK, PNKD, PNKP, PNLDC1, PNMA2, PNMA3, PNMA6A, PNMA8A, PNMA8B, PNMT, PNPLA4, PNPLA7, POLN, POLR1D, POLR2F, POLR2I, POLR3A, POLR3K, POP4, POPDC3, POU3F1, POU6F2, PPARGC1B, PPCS, PPEF1, PPFIA3, PPFIA4, PPFIBP1, PPIA, PPID, PPIP5K1, PPL, PPM1H, PPM1J, PPME1, PPP1R12C, PPP1R13B, PPP1R16B, PPP1R21, PPP1R37, PPP1R3F, PPP1R7, PPP1R9B, PPP2R2B, PPP2R2C, PPP2R2D, PPP2R5B, PPP2R5D, PPP3CA, PPP3CB, PPP3R1, PPP4R4, PPP6R1, PPY, PRAP1, PRB1, PRB4, PRDM11, PRDM2, PRDM6, PRDM8, PREP, PREPL, PRG2, PRICKLE1, PRKAA2, PRKACA, PRKACB, PRKAR1B, PRKAR2B, PRKCB, PRKCD, PRKCE, PRKCG, PRKCZ, PRLH, PRMT8, PRND, PRNP, PRODH, PROK1, PRPF19, PRPH2, PRR12, PRR16, PRR4, PRR7, PRRG3, PRRT1, PRRT2, PRRT3, PRRX2, PRSS1, PRSS16, PRSS2, PRSS22, PRSS3, PRSS33, PRSS58, PRXL2B, PSD, PSD3, PSEN2, PSG5, PSG7, PSIP1, PSMD1, PSMG1, PTCHD1, PTCRA, PTDSS1, PTER, PTGDS, PTGER3, PTGES, PTGR3, PTHLH, PTK2B, PTOV1, PTPA, PTPN3, PTPN4, PTPN5, PTPRF, PTPRN, PTPRO, PTPRR, PTS, PUSL1, PVALB, PVR, PWWP2B, PYDC1, PYGO1, PYY, QPCT, R3HDM1, R3HDM2, R3HDML, RAB11FIP1, RAB11FIP4, RAB11FIP5, RAB15, RAB26, RAB27B, RAB34, RAB36, RAB37, RAB39B, RAB3A, RAB3B, RAB3D, RAB40C, RAB4B, RABAC1, RABIF, RABL3, RABL6, RAD23B, RALB, RALBP1, RALYL, RAN, RANBP9, RANGAP1, RAP1GAP, RAP1GDS1, RAPGEFL1, RASAL1, RASAL2, RASD2, RASGEF1A, RASGRF1, RASGRF2, RASGRP1, RASGRP2, RASGRP4, RASL10B, RASL11B, RASSF7, RBFOX1, RBM11, RBM24, RBP4, RCAN2, RDH12, REEP5, RELL2, RELN, RERE, RERG, REXO1, RFK, RFPL1, RFPL2, RFTN1, RGL1, RGS14, RGS4, RGS6, RGS7BP, RHBDD2, RHCG, RHEBL1, RHO, RHOBTB2, RHOD, RHOF, RHOXF1, RILP, RIMBP2, RIMKLA, RIMS3, RIMS4, RIOX1, RIPOR1, RIPOR2, RITA1, RND1, RNF10, RNF11, RNF128, RNF145, RNF149, RNF157, RNF175, RNF187, RNF208, RNF220, RNF24, RNF41, RNF43, ROBO2, ROCK2, ROGDI, ROPN1L, ROR1, RORB, RORC, RPH3A, RPL39L, RPP25, RPRML, RPS6KA3, RPS6KA4, RPS6KL1, RS1, RSPH1, RSPH14, RSPH6A, RSPH9, RSPO2, RTL5, RTL8C, RTN2, RTN4, RTN4IP1, RTN4R, RTN4RL1, RTP1, RUBCN, RUNDC3A, RUSC1, RUSC2, RUVBL2, RYBP, RYR2, S100A13, SAA4, SACK1H, SAE1, SAG, SAMD12, SAMD14, SAMD3, SAMD4B, SARS2, SBF1, SCAI, SCAMP5, SCAND3, SCARA5, SCARF2, SCGB1A1, SCN1B, SCN2A, SCN2B, SCN3B, SCN8A, SCUBE3, SCYL1, SDC4, SDHAF1, SDHB, SDK2, SDR16C5, SEC16B, SEC62, SELENBP1, SELENOM, SELENOW, SEMA4F, SERGEF, SERHL2, SERINC3, SERPINB10, SERPINB13, SERPINB2, SERPINB5, SERPINB8, SERPINB9, SERPINC1, SERPINF1, SERPINI1, SERTAD4, SERTM1, SFN, SFXN3, SGCD, SGIP1, SGPP2, SGSM3, SGTB, SH2D3C, SH2D5, SH3BGRL2, SH3BP5, SH3GL2, SH3GLB2, SH3KBP1, SH3PXD2A, SH3RF2, SHANK1, SHANK3, SHFL, SHISAL1, SHOX, SHROOM3, SIAH3, SIDT1, SIGIRR, SIPA1L1, SIRPA, SIRT3, SIRT5, SIX3, SKI, SKIDA1, SLC12A1, SLC12A5, SLC13A5, SLC17A6, SLC17A7, SLC1A2, SLC22A23, SLC22A8, SLC22A9, SLC25A12, SLC25A14, SLC25A22, SLC25A23, SLC25A27, SLC25A4, SLC25A40, SLC25A42, SLC25A45, SLC26A8, SLC27A2, SLC27A5, SLC29A2, SLC2A3, SLC2A6, SLC30A3, SLC30A4, SLC32A1, SLC34A3, SLC35B4, SLC35E2B, SLC35F3, SLC35F4, SLC36A1, SLC39A3, SLC39A4, SLC3A1, SLC41A3, SLC45A1, SLC45A4, SLC46A2, SLC4A10, SLC4A3, SLC4A7, SLC4A8, SLC5A2, SLC60A1, SLC66A2, SLC6A13, SLC6A15, SLC6A17, SLC6A20, SLC6A6, SLC7A4, SLC7A8, SLC8A1, SLC8A2, SLC9A1, SLC9A2, SLC9B2, SLF1, SLIT2, SLIT3, SLITRK4, SMAP2, SMIM12, SMIM43, SMPX, SMUG1, SMURF1, SMYD2, SNAP47, SNAPC5, SNCA, SNCB, SNCG, SNPH, SNRNP25, SNRPN, SNTB2, SNTG2, SNUPN, SNX10, SNX25, SOCS1, SOD1, SOD3, SOHLH1, SORBS2, SORCS1, SOSTDC1, SOWAHA, SOX30, SP8, SPA17, SPACA6, SPACA9, SPATA18, SPATA2, SPATA32, SPATS1, SPCS3, SPDEF, SPEF1, SPEF2, SPEM1, SPINK7, SPINT1, SPINT2, SPMAP2, SPMIP5, SPMIP6, SPMIP8, SPMIP9, SPNS2, SPRN, SPRR1A, SPRR4, SPRYD3, SPRYD7, SPTB, SPTBN2, SPTBN4, SRC, SRD5A3, SRPRA, SRSF8, SSBP3, SSBP4, SSH1, SST, SSU72, SSX2, SSX2IP, ST3GAL3, ST6GALNAC5, ST6GALNAC6, ST8SIA3, ST8SIA5, STAC2, STARD4, STAT4, STAU2, STBD1, STEAP1, STK32C, STK4, STK40, STMN1, STMN2, STMN3, STMN4, STN1, STOML1, STPG1, STRN4, STUB1, STUM, STX1A, STX1B, STXBP1, STXBP5, STXBP5L, STXBP6, STYK1, SUCNR1, SULT1A1, SULT2B1, SULT4A1, SUMO1, SUN5, SV2A, SV2B, SV2C, SVEP1, SVOP, SYN1, SYN2, SYNDIG1, SYNDIG1L, SYNE4, SYNGAP1, SYNGR1, SYNGR3, SYNPO, SYNPO2, SYNPR, SYP, SYT1, SYT12, SYT13, SYT15, SYT2, SYT3, SYT5, SYT7, SYTL5, TAC1, TAC3, TACC1, TAF4B, TAF7L, TAFA1, TAFA2, TAGLN3, TAMALIN, TBC1D13, TBC1D22A, TBC1D24, TBC1D25, TC2N, TCEAL3, TCEAL7, TCERG1L, TCHH, TCL1A, TCOF1, TCP10L, TEF, TEKT5, TENM2, TERF2IP, TES, TESC, TESK1, TESMIN, TESPA1, TEX13A, TEX29, TEX44, TFAP2D, TFPT, TFR2, TGFB2, TGM3, TGM4, TGOLN2, THAP4, THBS1, THPO, THRB, THSD7B, THY1, TIAM1, TIAM2, TIMM17A, TIPE1, TJP3, TLCD4, TLL2, TLN2, TLNRD1, TLX2, TLX3, TM2D1, TM2D3, TMC2, TMEM106A, TMEM114, TMEM127, TMEM130, TMEM132D, TMEM141, TMEM143, TMEM14A, TMEM151A, TMEM160, TMEM171, TMEM179, TMEM190, TMEM234, TMEM25, TMEM255B, TMEM266, TMEM268, TMEM38A, TMEM40, TMEM44, TMEM52, TMEM53, TMEM61, TMEM63B, TMEM65, TMEM70, TMEM74B, TMEM86B, TMEM92, TMPRSS3, TMPRSS4, TMPRSS6, TMSB10, TMTC1, TMTC3, TNFRSF11A, TNFSF12, TNFSF13, TNFSF8, TNMD, TNNC2, TNNI3K, TNNT2, TNRC18, TNRC6C, TOLLIP, TOM1L1, TOM1L2, TOMM34, TOMM40L, TOX2, TP53I11, TP63, TP73, TPBG, TPGS2, TPI1, TPM3, TPRG1L, TRAPPC2L, TRAPPC3, TRAPPC6B, TRIM10, TRIM36, TRIM54, TRIM69, TRIOBP, TRMT9B, TRNP1, TRPM2, TRPM3, TRPM6, TRUB1, TSGA10IP, TSLIG1, TSLIG3A, TSLIG3C, TSPAN17, TSPAN2, TSPAN5, TSPEAR, TSPYL1, TSPYL4, TSPYL5, TSR2, TTBK2, TTC12, TTC39A, TTC39B, TTC39C, TTC7B, TTC9, TTC9B, TTL, TUBA1B, TUBA1C, TUBA3C, TUBA3D, TUBA4A, TUBA8, TUBB2A, TUBB3, TUBB4B, TUBG2, TUFT1, TULP1, TWIST2, TXK, TXN, TYR, TYRO3, TYRP1, UBASH3B, UBB, UBC, UBE2B, UBE2E1, UBE2J2, UBE2K, UBE2L3, UBE2M, UBE2O, UBE2W, UBE2Z, UBL4A, UBQLN1, UBXN10, UCHL1, UGCG, UGT3A1, ULK1, UNC13A, UNC5A, UNC5D, UPB1, UPK3A, UPP2, UQCC1, UQCR10, UQCR11, UQCRFS1, UQCRH, UROS, USF3, USP31, USP33, USP35, UTF1, VAMP1, VAMP2, VASN, VCPIP1, VCX2, VIP, VIPR1, VIT, VPS36, VPS50, VRK1, VRK3, VSIG1, VSNL1, VSTM2L, VWA3B, VWA5B1, WASF1, WDR17, WDR47, WDTC1, WFDC2, WIF1, WIPF2, WIPI2, WNK2, WNT1, WNT10A, WNT10B, WNT2, WNT2B, WNT4, WNT6, WSB2, WSCD2, WWC1, WWP1, XK, XKR4, XPNPEP2, YDJC, YIPF1, YOD1, YPEL1, YPEL2, YWHAB, YWHAG, YWHAH, YWHAZ, ZBTB21, ZBTB4, ZBTB45, ZBTB46, ZBTB7A, ZCCHC12, ZCCHC17, ZCCHC2, ZDHHC18, ZDHHC21, ZDHHC23, ZDHHC24, ZDHHC3, ZER1, ZFAND2A, ZFYVE28, ZFYVE9, ZG16, ZMAT4, ZMIZ2, ZMYND11, ZNF142, ZNF215, ZNF280B, ZNF329, ZNF33A, ZNF341, ZNF365, ZNF385B, ZNF385D, ZNF436, ZNF483, ZNF518B, ZNF541, ZNF575, ZNF576, ZNF71, ZNF771, ZNF831, ZNRF1, ZNRF4, ZYG11B
Column: oncotarget-06-38257-s002.xls-Sheet1-Unnamed_1
Caption: genes were identified in the transition from OII to OIII. (Supplementary Figure 2A and **Supplementary Table 2**)

Genes (396): ACVRL1, ADAM12, ADGRA2, ADGRE1, AGBL5, ALDH3B1, ALG9, ALPK2, AMOTL1, ANXA2, APEX2, APOBEC3B, APOL4, ARF6, ARHGEF39, ARL4C, ARPC5, ASF1B, ASPM, ATL3, ATP1B3, AURKA, AURKB, B3GALT6, B4GALT5, BACE2, BCL3, BIRC5, BRCA1, BRCA2, BRD4, BUB1, BUB1B, C11orf24, C1QTNF2, CALR, CARHSP1, CASP2, CATSPER1, CAVIN3, CCDC86, CCNB1, CCNB2, CCNE1, CCT5, CD151, CD248, CD276, CD34, CD93, CDC20, CDC25C, CDC42, CDC45, CDC6, CDCA2, CDCA3, CDCA4, CDCA5, CDCA7, CDK2, CDK6, CDKN2C, CDKN3, CDT1, CDV3, CENPA, CENPF, CENPK, CENPM, CENPN, CENPU, CENPW, CEP43, CEP55, CHAF1A, CHAT, CHEK2, CHPF2, CHRNA2, CIB2, CKAP2L, CKS1B, CLIC1, CLPB, CMTM7, CNIH4, COL14A1, COL1A1, COL4A1, COL5A1, COL5A2, COL6A1, COL6A3, CTNNB1, DAZAP1, DCLRE1B, DCPS, DDIAS, DDX39A, DEF8, DEPDC1, DHFR, DHRS13, DHRSX, DHX8, DIAPH1, DIAPH3, DIPK2B, DLGAP5, DNMT3A, DPEP1, DPP3, DTL, DTYMK, DYNC2I2, DYNLT1, DYRK2, E2F1, E2F2, E2F7, E2F8, EBP, ECE2, ECSCR, ECT2, EIF4E2, EIF4EBP1, ELL, ELP6, EML4, EN1, ENG, ERCC6L, ERGIC1, ESCO2, ESM1, ESPL1, ETV6, EVA1B, EXO1, FAM174C, FAM20C, FANCA, FANCB, FANCD2, FBLIM1, FCAR, FCMR, FEN1, FKBP1A, FOXE1, FOXM1, FRMD8, GAL, GAPDH, GAS2L3, GATAD2A, GCGR, GDF15, GINS2, GJB3, GJC1, GLA, GLI2, GNL1, GOLGA3, GRK6, GSR, GTF3A, GTSE1, GUSB, H2AX, HASPIN, HELB, HES1, HILPDA, HJURP, HM13, HMMR, HNRNPAB, HSPD1, IER2, IER5, IFNGR2, IGFBP2, IGFBP4, INCENP, INO80D, IQGAP2, IQGAP3, ITPRIPL2, KCNJ15, KCNK9, KDELR2, KDM4A, KIF11, KIF14, KIF18A, KIF18B, KIF20A, KIF23, KIF2C, KIF4A, KIFC1, KLK13, KMO, KNL1, KPNA2, LGALS1, LIMK1, LMNB1, LOX, LRRC36, LRWD1, LSM4, LSM8, MACC1, MARVELD1, MBD2, MCM2, MCM6, MELK, METTL21A, MFAP2, MGP, MKI67, MLX, MMP11, MMP9, MMRN2, MND1, MRPL47, MRPL52, MTCH2, MTFR2, MXD3, MYBL2, MYL4, MYO19, MYO1B, NANS, NCAPG, NCAPG2, NCAPH, NCAPH2, NCLN, NDC80, NIBAN3, NIP7, NOCT, NPM1, NRM, NRP1, NSUN4, NUF2, NUP62, NUSAP1, OIP5, OLFML2A, PALM2AKAP2, PARPBP, PAX3, PBK, PCLAF, PCNA, PCOLCE, PDLIM1, PELO, PFDN6, PGK1, PGLS, PHLDA2, PIMREG, PKMYT1, PLAU, PLAUR, PLEK2, PLVAP, PML, PMM2, POC1A, POLA2, POLD1, POLR2H, PRC1, PRDM15, PRDX4, PSMB4, PTGER3, PTTG1, PUSL1, PXDNL, RACGAP1, RAD51, RAD51AP1, RAD54L, RANBP1, RBM33, RECQL4, REEP4, RGS19, RPL35A, RPP40, RPS6KA3, RRM2, S100A4, SDC1, SDF2L1, SECTM1, SEMA3F, SERPINE1, SERPINH1, SHCBP1, SIPA1L3, SKA3, SLC11A1, SLC16A3, SLC19A1, SLC25A37, SLC26A2, SLC38A10, SLC39A3, SLC4A7, SLC6A6, SLC7A6, SNX12, SNX5, SNX8, SOD2, SPAG5, SPOCD1, SSH1, SYNCRIP, TACC3, TAGLN2, TBC1D16, TBXA2R, TCF19, TCF3, TDP1, TEAD4, TES, TGFB1I1, TIMELESS, TIMP1, TIMP2, TK1, TM6SF2, TMED9, TMEM106C, TMEM201, TMEM234, TOP2A, TP53I11, TP73, TPM3, TPM4, TPX2, TRAF7, TRIM29, TRIOBP, TRIP13, TROAP, TSPAN4, TUBA1B, TUBA1C, TUBA3D, TUBB6, TXN, TYMS, TYSND1, UBAP2L, UBE2C, UBE2T, UCK2, UFD1, UMPS, VEGFA, VIM, VTI1A, WDR1, WDR4, WDR62, XXYLT1, ZBTB10, ZC3H7B, ZDHHC5, ZIC1, ZMIZ2, ZNF628, ZNF71, ZNF77, ZPR1, ZWILCH, ZWINT
Column: oncotarget-06-38257-s002.xls-Sheet1-Unnamed_2
Caption: genes were identified in the transition from OII to OIII. (Supplementary Figure 2A and **Supplementary Table 2**)

Genes (52): ABCC5, ABCC9, APC2, ARHGEF12, ARID5B, ASAH1, ASXL3, ATRX, BPNT2, BTBD7, CDC42BPA, COL4A4, COQ10B, CYP2D6, CYP2E1, DEF8, EP400, EPM2A, ERBB4, FAM234B, GNPTAB, GSPT1, HGSNAT, ITIH4, ITSN2, KSR1, L3MBTL1, LRPPRC, LYNX1, MAST4, MROH8, MYLIP, OTUD1, PIK3C2A, PTEN, RAB1A, RALGPS1, RBM19, RCOR3, RNF170, RORA, SH3GLB2, SLC30A1, SORBS1, SSR1, TCAIM, TPPP, UBE3B, USF3, USP6, ZFHX3, ZMYND11
Column: oncotarget-06-38257-s002.xls-Sheet1-Unnamed_3
Caption: genes were identified in the transition from OII to OIII. (Supplementary Figure 2A and **Supplementary Table 2**)

Paper: PMC4741997
